Gene lists read by software from the paper's tables and supplementary files (Rummagene). Names were converted to human gene symbols, whatever the organism studied; row order is not kept.

Genes (1733): SLIT3 HOXA1 CIT BARX2 SSTR1 EVI5 DKK4 ADNP CALCA ANXA4 NR0B1 CACNG5 APBA1 BCHE SPDEF IGFBP6 GABRA6 NNAT CHRNA6 IL13RA1 SCG2 SMAD7 TFDP2 DRD5 AXIN1 WNT8A LOXL1 OPRD1 DRAXIN SLC32A1 OSTF1 EVX1 CTNNBIP1 CSNK1E ID1 SYNPR RXFP1 KCNAB1 DLX1 CDH8 FGF19 EFNB3 GRIA2 PDE10A LY6H NCOA1 SPEN CERK HOXB7 CUX1 SOX6 HTR4 FOXG1 ZFHX3 MAZ GAL OTOF PROX1 CELSR1 VGF HTR1D HIVEP3 HES2 MAML1 AVPR1A SREBF1 TAGLN2 KCNG4 SSTR4 CPNE2 KIT TGIF1 SNCG ECE2 TRPC6 HTR5A ENG GABRG2 WNT3 DCN COL1A1 STAT5A HOXA6 KAT7 CNP NCAM1 HMGB4 CCN4 NKX2-1 ADRB1 PNN KLF7 ENC1 ZIC3 HMGN5 CRHR2 NR6A1 PCLO SLC1A1 CNR2 LMTK2 MNX1 LAMA1 PDGFRB LAYN SMAD4 GLUL PARM1 SLC6A13 RB1 P2RX7 MBP MITF TACR1 TFEB SLC40A1 LGI2 FOXP4 CDH7 GCG CRX COL8A1 GPRC5B CHRM3 GPR83 LHX1 NFAT5 FGF6 TPH2 NR1H2 NFIA TNNT1 ICAM2 SSTR2 ETV4 PHOX2B RND2 ARF6 TPH1 SRD5A1 LRP8 AVP ASIC2 CHRM5 NTF3 ZBTB7A FOS CALCR S100A10 ELF5 LAMP5 ECEL1 ZIC1 LHX4 NPY GDF10 ANK3 DBH MDH2 DNMT3L BCL11B SMAD3 FLT3 PTK2 NRCAM SLC6A11 NFIB CA3 GHSR EPHB2 EGF STAT4 NKX6-2 FGF3 KIF5C RARG HDX FGF20 ITGAV NFATC1 TSC22D3 SCARA3 RYK PRODH GHRH SLC1A6 MEIS1 RAPGEF1 CREB3L4 CHRNA5 PER1 NKX6-3 PGR B3GNT2 DKK2 SEMA4G EFEMP1 PBX2 BCOR TSC22D1 DLX6 CDS1 NFATC3 SLC18A1 WNT4 LYL1 HOXA7 CACNG7 ATF1 ANGPTL1 IRX6 NR2F2 COCH FZD6 PCSK2 ATF5 RAB37 CDHR1 SLC9A9 DDC BCL11A DLL1 PIK3R1 ZIC5 COL18A1 GABRA2 FLT1 E2F4 NPAS2 DVL1 APOE MIB2 HDC VSX2 NR4A2 DDR1 RPTOR XBP1 SLC18A2 GLRA3 NEUROD2 HOXA3 IRX5 MCHR1 HTR3A PRKCD HOXB1 FOXO3 PPARD SKOR1 SCN10A ADCY9 LGALS1 MAFK NPY5R ADCY2 GPR37 TLX3 KITLG GLS2 DISC1 SCPEP1 SEMA5A VEGFB GLRB CDH6 TACR2 TLE5 EFNA5 TFAP2B PRKN FLT4 FEZF2 LAMA3 PAX3 MSC DDX5 MYT1L TIAM2 RSPO2 JAG2 NFATC4 GFRA2 RXFP3 FBXW4 GABRR1 GDF11 PKNOX2 CDX1 GFAP GRIK3 HNF1A JAM3 IL1R1 PLP1 B3GAT2 ISOC1 SFRP1 GJD2 CERS5 TFAP4 TIE1 PDE1C CHRNB3 SH3BGRL2 HRH1 PBX3 ESRRA NRN1 GABRG3 IRF2 NMRAL1 TCFL5 ROCK2 ALCAM EFNB2 WNT1 LBX1 PDPN HOXD4 CEBPG TMEM196 NR0B2 NTRK2 DACH1 LTK DKK3 WDHD1 FGF12 GRIN2D GRM6 DUSP6 DAAM2 LRP5 CSNK2A2 ZNF24 IL16 FREM2 HOXD9 CSF1R SLC1A2 TLX1 NRGN GRP NTS GRIK2 NR2F6 PTGS2 TFAP2D IGFN1 HCRT PTPRU ESR1 ACVR2B TEAD1 NTF4 CDX4 COTL1 HOXA11 MYCN NPAS3 TEK KCNC3 ROBO3 MEF2D RTN4RL1 MYF5 PLXNB1 MTF2 KCNA2 BMPR1B SCG3 DLL4 DNER ROS1 TFE3 HSPB8 ZDHHC2 ERBB3 PTPRZ1 NR1I2 PRSS12 USF2 GCM2 FOXJ2 C1QL2 FGF14 AGRP KLF5 SEMA7A DCUN1D4 ALDH1A3 MAP3K7 PNOC CD47 FOXP2 MC4R PPP3R2 CTF1 NFKBIA DDIT3 HEYL INPP1 GALR1 HTR1B SLC1A4 EFNA2 ARHGAP25 TGFA NECTIN3 DCX FGFR4 MAPK10 TOX TDO2 NFYB GABRD SORL1 ATF4 GPR88 SFRP2 TGFBR3 WNT5A CPNE7 PARD3 GCM1 TFCP2 GABRB1 NKD2 FGF10 HES6 CSNK1G1 NRIP1 FOXN4 CAMK4 BHLHE22 LRP1 HMX1 EPHA8 RORB APH1B NCOR1 ASTN1 SEMA4F GAD2 CITED1 GRK4 SIM2 FOXQ1 LHX9 SEMA4C CDH1 ZNF207 TAC3 DRD1 GRIK5 SYN1 HDAC2 TEAD3 VAV2 EHF NEUROD1 SORBS1 GTF3C1 SOX5 APC ADRA2B WNT16 POSTN GALR2 ISL1 GATA3 GRID2 PIK3CB NPAS1 MEF2C DMRT3 GRIN2C ZFPM2 GFRA1 PTEN LMCD1 BOC ABTB1 GDF15 NDNF VAT1L CDH9 TGFB1 SNTB1 MAPK8IP3 RARA RUNX2 SERPINB1 SLC17A6 CRLF1 ANGPTL4 TSC1 ACTB AQP4 CADPS2 NMB NR1I3 CELSR2 SIM1 DMBX1 PCDH11X PPFIBP1 MEST MAEL SGK1 INSL6 DMRTB1 ALDH2 VAMP1 TCF15 TGM1 EPHA1 CHAT TRIM36 FOXO4 LYPD1 DLX5 RBPJ GPR37L1 HLF PHOX2A ERG PTPRK RHOA DAB1 RUNX1T1 TAF7 TP63 UNC5C EYA4 DSG3 HCRTR2 POFUT1 GDA HDAC5 FN1 ZHX3 ALDH1A2 ESX1 IGFBP5 HTR3B REST CXCL12 ETV1 NUMB SIX4 VAX2 ITGAM CLU TP73 BMP10 MSTN CREB3L1 GUSB INHA TRPC5 LMO1 GRIA4 PROP1 ICAM5 SERTAD2 CBLN3 RELA PAK1 GRM3 COL24A1 CHURC1 PDGFD LHX5 CALCB DLG4 SMAD2 NTM NPY1R CACNA1B GRIN2B MLX CLDN11 NOG INSR CSNK2B SLC16A2 CASP3 EPHA7 DUSP14 ST18 MARCKSL1 NCOA3 POU2F1 WNT11 SHBG GABRG1 ADCYAP1 GDF3 GNB4 ABAT RELN FZD8 FOXK2 ATP1A1 FOXN1 SRPK2 ERF NFKBIE HOXB8 POU6F2 CBLN2 HES7 RXRG SPARC BHLHE41 FGFR3 DRD2 FGFBP1 HIVEP1 CSNK1G2 FZD7 CYP7B1 COL14A1 MYC IFIT3 IGFBP2 FZD4 TSC22D4 PCDH1 PARVB GSK3B IGF1R PRLR CCKAR SATB2 CRHR1 CDH11 NHERF1 E2F3 BMP6 EN2 FGF18 FGF7 OTX1 BCL2L11 ADORA2A MYBPC1 NEUROD6 MSX1 ANGPT4 SLC6A4 EFNB1 CD109 PORCN TACR3 COL3A1 CREB3 DRD4 CTSO ZEB2 HMGN3 FAT1 HCRTR1 CNTN2 DEPTOR CREBBP MYOG ETV5 HMBOX1 OPRK1 ADRA2C GAP43 NODAL TSHZ1 TMEM119 PPP1R1B HOXD10 EPHA6 TCF3 PLCD1 NXPH4 CCN1 BTC NFE2L1 TEF NLE1 AKT1 KCNC2 PLCB4 MAP2 FOXN3 INSRR SP3 WFS1 STXBP6 SFRP4 LIMK1 P2RX4 CREB3L3 POU2F3 TF NEFH PYGO1 CDC42 TRIB2 PDGFB BMP7 ABTB3 CNTNAP4 ADAM10 ZNF445 TOX4 EVL DLK1 AMH KCNAB3 ASCL1 NGF ACVR1 NEUROG2 ITSN1 ADAM17 CHRNB4 ANGPT1 BAIAP3 ABRA PHB2 MERTK SOWAHA GATA6 INHBC PCP2 MXD3 UBE3A SCG5 GTF2E2 NECTIN2 ESRRB ANXA11 EPHB6 HOXA10 APH1A PTHLH TGFBR1 PPARG TGFB2 PKD1 SEMA3F GJA1 BHLHE40 TRHR KCND2 SCN1A HCN1 GLRA2 KCNH7 PRRX1 ACVR2A IRAG2 NCK2 UNC5B RGS4 SOX10 CXXC4 ADGRA1 CDHR5 SEMA4B POU4F1 MOG CTSS NKX2-8 NR1H3 DSP PAX1 RPRM SOX9 HOXD8 TEAD2 UNC5D NFKB1 SATB1 HHEX PCBD1 FAAH ARX TGFB3 WIF1 GABPB1 NRL NKD1 HOXD12 MAOA GRIA3 SMOC2 NEUROG1 NDST4 AGTR1 GFRA3 CHRNA7 MXD4 PMS1 ESR2 PEX5L ASIC1 SOX18 VIP NFYC IKZF1 PTGDS AR GLRA1 ELF4 TFDP3 HAND1 NHLH2 ADCY1 CCN2 HOXA4 ITGBL1 CA2 MAPK8 PML SST MFGE8 INHBA HSD11B1 EPHA2 CLSTN2 WNT9B AXIN2 SLC6A3 NSD1 CACNA2D1 COL11A1 PLCXD2 CHL1 PROM1 NOS3 CARTPT SMO NFE2L2 SCARF2 HBD AEBP2 ALK SEMA4D SREBF2 HOXD3 STEAP4 AHR FRAT1 GABRB2 CDH20 CLDN5 FGF4 DCUN1D1 ATF2 JAZF1 FAR2 CLOCK S100B TBX21 RASA2 FOXP3 DDR2 CHRNA1 PDE11A COX6A2 ARNT2 NFIC HMG20B HOXB9 ITGB8 RAB3A TFAP2E VSX1 HTR7 CLSTN1 CDH17 CELSR3 PLXNA3 LGI3 TAC1 GPR139 COL5A2 PDE1A INVS DEAF1 MEOX1 KREMEN1 PYY CDH13 PLCG1 E2F5 KREMEN2 PCDHB5 BCAT1 GBX2 BTRC TLE6 FOXA1 C1QA JUND NPVF SSRP1 CACNA2D3 MTOR PRRX2 ARHGEF25 MLXIP PRPH STX1A HOXB3 NPSR1 BLOC1S6 FYN TRPC4 CSF1 ZNF189 CALB2 MMP9 OXTR ACVRL1 GPR6 NPFF MYF6 SLC17A7 CYP26B1 ID2 ANGPTL6 ITGB1 PROS1 DACT1 PCDH12 ABHD4 UCN3 HOMER1 TGFBR2 NECAB2 CDK5 HEY2 ENAH HMG20A ABCA2 DVL2 GRM8 FZD5 TCF4 ASCL3 HNRNPAB CNTN1 ACHE RLN3 PAX2 TCF7L2 CDH24 CHRNA3 MET SEL1L EPHA5 LPL FGFRL1 MAFB GRIN2A AKT1S1 FMR1 GLS SERPINA3 ALX3 NRIP2 HOXC10 ID3 TSPAN31 SEMA3A SOX8 RREB1 CRYM BMP2 CEBPA TIAM1 GLI1 ABT1 BDNF EGFR HR CSNK2A1 FCN1 ZIC4 GATAD1 ATF3 CENPB FGL2 AHI1 SPIC MAFG FOXA3 TAL2 NRP2 HIVEP2 KCNQ3 OLIG2 CALB1 SPI1 CDON NGFR MYH9 BMP5 FGF2 THRA KDR TCF7L1 MXI1 CACNA1G GAS1 GDF1 MAPT ADAM19 ST7 SEMA6C MTA1 WNT3A PER2 WNT6 APBA2 SPIB S1PR1 MESP1 HES1 NECTIN1 PRKCB WNT8B FOXO1 CD44 DRAP1 TNC WNT10A NTNG2 MYOC PBX1 CRTAC1 ENTREP1 CDX2 TERT NEUROG3 TBR1 HEY1 ATP10A PSD COL5A1 HMGB3 AFF3 SOX21 HOXB6 VDR SCT COL11A2 NR3C1 MXD1 DTX1 LCOR MED12 DCAF7 ACE GABRP TLR2 HFE WNT5B DOC2B LMO4 NSD2 TRH SOX11 IRS4 ZFHX4 EN1 CHRM1 MFAP4 NPAS4 PRG4 KLF15 PRDM5 SIX6 TRPS1 CD59 HAP1 EBF4 BCL6 RORA PLAGL1 NDE1 ZBTB16 FAS CHRNA4 RSPO3 SOX30 COL9A3 INHBB DACH2 SLC12A2 HBEGF RXRB COL4A5 STX3 PHTF1 IL6ST SELPLG MTA3 SCN4B GLI3 ELK4 SLC6A5 SORT1 SOX13 SS18L1 WNT2B COL6A1 SHC1 WNT7A IGFBP1 TRIM28 SLC2A1 CERS4 EBF2 CTBP2 DLX3 RAC2 BHLHA15 KCNA1 NTSR2 NHLH1 GABRA5 HOXB4 APP ELF2 SGCD HLX NECTIN4 L1CAM LAMB1 TAL1 SEMA3E EBF1 FGFR2 B3GALT2 SEMA4A NRG1 TYRO3 FGF8 SCN5A PAX6 MAX RORC SCUBE1 ABCC1 RHOXF2 GSX1 MC3R CADM3 GPR26 GNRH1 WHRN VIPR2 GDF2 MAOB SEMA6D GRHL1 PCDHB4 KCNJ6 GABBR1 PPARGC1A ATOH1 GSK3A DNMT3A RHEB GABRA4 POGZ TBX3 GABRQ ADRA2A CREB3L2 NOS1AP BMP15 ETV3 RXRA SOSTDC1 MTA2 LOXL2 HSPD1 WNT10B BCL2 SLC5A1 GRIK1 KCNB2 MKX EOMES WWTR1 IGFBP4 COL4A2 POMGNT1 ESRRG SCNN1A HIF3A HOXC9 SLC29A4 MNT CDH2 HBP1 NR5A2 SMARCE1 LAMB3 DKK1 ZIC2 COL15A1 SP8 NPY2R GABRR2 SLC6A1 GDNF CTNNB1 TTR IRX2 KLF2 NTRK1 SIX2 PCDH20 E2F7 COL12A1 NRP1 SLC17A8 EPHB1 NR2F1 ABL1 GSX2 NR1H4 FXYD6 ZEB1 NCKAP1 NFIX ARVCF HMGXB4 RAI1 FOXM1 GLI2 ZHX2 KCNN2 FEZ1 LRRC4 NES ETV6 ADCYAP1R1 DVL3 TPD52L1 PDX1 HIF1A EFNA1 CD9 OPRM1 ROR2 MYLK CHRNA9 NFE2 MLXIPL CCK DRD3 SLIT2 GRM5 POMC PATZ1 PKNOX1 NEUROD4 ROBO1 IRX1 EGR2 RSPO1 PAH PCDHGC5 DTX3 IRX4 MGST3 E2F6 SEMA6B NFYA EPHA4 EPAS1 CNTN6 HTR1A HNF4A TFAM ISL2 BMP3 MYCL MEOX2 HDAC6 ALX4 ADNP2 NOTCH3 NPFFR2 FOXJ3 RCOR2 CYC1 CBLN4 PDZD2 SEMA6A PPARA SRF LGMN PHTF2 CACNA1A WNT9A COMT PPP3CA AVPR2 QDPR LRRTM1 ZKSCAN8 ZHX1 OXT TBX20 GSG1L GDF6 GATA2 MEIS3 GABRE CX3CL1 AGT ANGPTL3 AMIGO1 PTPRC USF1 CCNG1 TFAP2C NEO1 ELF3 TCF7 ARTN CHRM2 COL13A1 RAC3 XPNPEP2 LARGE1 PLXNC1 STAT5B CIC IGF1 KCNMB4 EDNRB RGS10 MUSK CSNK1A1L RARB THBS3 STAT3 TFEC E2F8 FOXF1 CCKBR NTN4 FOXB1 APC2 NTRK3 APLP1 EMX2 GPR55 ITPR1 FEV C1QB NR1D1 BCORL1 GABRA1 JUN FOXD3 LBH NOTCH1 GCH1 FRZB VEGFA BMP8B GRM1 PDGFC SMAD9 NFIL3 NRTN FZD10 CAMTA1 LSR GRM2 FZD9 FGF5 ERBB4 GRIN1 ETS2 HTR2C LHX6 DDIT4L SFRP5 ARNT SSTR3 BACH1 KCNK2 NCAM2 CDH12 CTTNBP2 SLIT1 SIX1 FNDC3A TSC2 ID4 GABRA3 FGF1 NKX3-1 MGAT5B PAX7 FRAT2 CSNK1D SMAD6 TRPV4 NFE2L3 CYP19A1 TNNC1 MYOD1 DCUN1D5 ANGPTL2 AMOTL1 CYP39A1 PCDH18 ASTN2 MEF2A NR4A1 DBI BMPR1A DSC2 PLXND1 GPR101 SHOX2 MST1R NR2C2 PSPN ELK1 NOTCH4 SYT1 MDGA1 RAX SCARB1 HOXC8 MIB1 NCOA6 FOXC1 RTN4R PDGFRA EGR1 POU2AF1 FOSL2 SEMA5B DBP SCCPDH CHRM4 PITX1 KCTD9 FZD1 TTYH1 COL16A1 TFAP2A EFNA3 HOXB13 AANAT GAD1 HSF1 SYT10 NOS1 SOX14 CDH4 SMAD1 BACH2 GPR161 NR2E1 NFXL1 SHH JAG1 TH CNR1 ATXN1 NRXN1 BAMBI DPYSL5 ONECUT2 PTK7 CAMK2A HTR1F AHCTF1 COL9A1 BCAN NCOR2 INPP4B SERPINA9 NRG4 BCL9 VEGFC RPS4X FOXS1 NRIP3 GLIS3 AXL PENK VASP NOTCH2 CAMTA2 FGFR1 FOXN2 ASCL2 CRH BCAR1 DLX2 CHST2 PCNT MYH10 PAX8 NTNG1 ATP1B2 GRID1 TLE3 RASGRF1 TCF21 PSEN1 LMX1B HOPX NCSTN EPHA3 GLP1R RLN1 WDR12 NR5A1 NDEL1 PVALB TGIF2 SNCA PAX5 LETMD1 BARHL1 TRPV1 MYT1 NMBR EREG ITGA3 PCDH10 DCUN1D3 FOXH1 ZNF263 FGL1 NEK7 ZKSCAN1 SOX7 STYK1 ZNF488 OLIG1 ERBB2 NGEF FOXI1 ACVR1B COL23A1 LDB1 LIFR CACNA1H IGF2 HTR2A PAX4 RERE ZMAT4 SIPA1L2 LHX2 SLC1A3 DNMT1 IRF1 ZNF18 GPC3 DNMT3B PYGO2 HOMEZ GRHL2 LDB2 MAPK9 FOXF2 CDH3 HOXC12 TOP1 DLX4 STAT1 SETD7 NR2E3 SEMA3D NFASC CDK5R1 HOXA2 ANGPT2 HOXB5 FBXW7 HNF1B ADGRG1 FIBCD1 RAC1 TLE4 CSDC2 PERP VAT1 STARD5 HHIP POU4F2 LMO3 NTSR1 IGFBP3 FGF17 MYCBP2 BARX1 ADGRV1 HOXC13 LXN PAX9 BMAL1 PRKACA FZD3 VEGFD TP53 CEBPE BMPR2 GRIN3A PCP4 LBX2 UCN MEIS2 ITIH3 CHRNA2 E2F2 PRNP SEMA3C SOX15 DAAM1 LRP6 CFLAR MYB FOXP1 HNF4G INSL5 EPHA10 LEF1 MAGED1 KLF4 GRIK4 PLXNA4 TLE1 PLXNA1 PDYN MSX2 PDE5A EPHB3 GABRB3 JDP2 WNT7B NCOA2 ATP1A2 THRB HOXD1 NR4A3 SPP1 NFATC2 NTN1 NKX2-2 RHOXF1 LEPR TP53I11 BMP4 LRRN3 GRM4 TCF12 CDH10 ZBTB20 ALDH1A1 CHRNB2 NR3C2 BMP1 HGFAC SLC6A2 TRDMT1 ONECUT1 GATAD2A LHX8 NUMBL PSEN2 GRIA1 PLXNA2 FOXA2 EPHB4 NF1 ROR1 PAPPA2 TWIST1 CDH18 NR1D2 ETS1 E2F1 GLCCI1 SPINT2 HMGA2 LMX1A RUNX1 KMT2C NLK SNF8 TCF20 FMO1 MED6 PITX2 HTR2B PKP2 PBX4 OTP HTR6 BICD1 NTN3 UBTF TBX2 LAPTM4B HOXD13 CTNND1 ALX1 COL2A1 STRIP2 TAF6 GABBR2 ANXA2 GDF9 DCC OLIG3
Column: pcbi.1003185.s009.xlsx-Sheet1-HUMAN_SYMBOL
Caption: most to cerebellar distance at each of the three post-natal developmental time points (supplemental **Table S6**)  List of mouse and human orthologous pairs used for interspecies comparison. (XLSX)  Click here for additional data file

Paper: PMC3777910
